Source: Rummagene, which extracts columns of genes from supplementary tables. Genes are given as human symbols even where the study used another organism, and not in the table's order.

Genes (10): ACTB CDX2 COL1A1 GATA6 ISL1 MKX OTX2 SCX SOX9 TNMD
Column: 13287_2022_Article_3203.nxml--Gene
Caption: qPCR using an ArialMX real-time PCR system (Agilent). The cycle parameters include denaturation at 9**5**  qRT-PCR primersACTBCDX2SOX9MKXSCXTNMDCOL1A1tdTomatoISL1GATA6OTX2

Paper: PMC9652995
